Source: Rummagene, which extracts columns of genes from supplementary tables. Genes are given as human symbols even where the study used another organism, and not in the table's order.

Genes (5): MUC1 MUC15 MUC2 OCLN TJP1
Column: 41598_2025_32027_MOESM1_ESM.docx-0-Target

Paper: PMC12816010
